Source: Rummagene, which extracts columns of genes from supplementary tables. Genes are given as human symbols even where the study used another organism, and not in the table's order.

Genes (1818): PYCARD, SNRPF, PHF5A, SNRPD1, AP1S1, S100A11, SSR1, PCYT1A, ATP2B4, WBP11, IDI1, PURA, WDR1, DYNLT1, TPR, YWHAB, ADPRS, DHCR7, PTTG1, GMPS, POLE3, TNPO2, XPO7, ARF6, G3BP2, PBDC1, PLOD3, TUBB3, ANXA11, PHPT1, SPTAN1, ENPEP, ARMC9, DDRGK1, G3BP1, PICALM, NUCLEOLIN, ACAT1, METAP2, NCSTN, SPTLC1, BCAS2, PFDN6, RPS24, RRM2B, PRKAR1A, PGM2, UAP1L1, RAB7A, CALD1, RPS20, ERH, TUBB4A, UROD, NAPA, TBCB, RPSA, ENO1, SNRPD3, VPS35L, EHD1, MTREX, CAVIN3, RAVER1, UBE2I, PGLS, YWHAQ, IARS2, SLC30A9, GMFB, RANBP3, CD59, ERP29, BLZF1, DDX1, KPNA4, CYFIP1, NTPCR, GSS, GIT2, DR1, NUCB2, FEN1, TOMM40, TFG, GID8, SPAG7, RPL3, TIPRL, H1-3, MAP4, NT5E, SAPCD2, GNB2, JUP, PLD3, HSPA9, CNN3, TXN2, DDX18, LAMTOR1, TMEM165, CBR3, PTGR1, TMA7, EIF3H, EIF2AK2, RPS9, DHX36, HDAC1, HSPA5, PDS5A, SMARCA5, KHSRP, ERLIN1, SRP68, SAR1B, STMN1, GDI1, GNAI3, APEH, PCBP1, PSMD9, UPF1, PDXK, COPS7A, RCC2, TSLIG3B, CTCF, GAK, TPRKB, RPL12, SERPINB7, RHOC, PEBP1, SCAMP1, TFRC, TXNRD1, PURB, CAT, ALDOC, IQGAP1, SRP72, PSMB7, SEC22B, RPL27A, NUDT1, GYG1, ECPAS, NAMPT, TOP1, PCBD1, ALDOA, HLA-A, MACROH2A1, HK1, ARPC2, SOD1, CTTN, PDLIM5, SET, HSPB1, TMEM43, ATP5MG, PRMT1, AP3D1, COLGALT1, ANXA3, SF1, EXOSC7, SNU13, PDIA6, SRPRA, PRAF2, PYM1, BAG2, DNPEP, DISC1, HSDL2, VAT1, ACTR3, PABPC4, FAM131A, SH3GL1, DNAJC17, LAMC1, SMAD2, PPP1R3A, HSP90AB1, DNAJA2, BCAP31, SUCLG1, USP14, DHX30, PDAP1, DCUN1D1, RPA3, DDX5, SCP2, PXN, RPL10, RAB35, PI4KA, HSD17B4, MMS19, TBCD, RPS14, RPL18, RPL13, ICAM1, UBA6, XRCC5, POLR2H, RCC1, RPS18, BAIAP2, CAND1, CNOT12, PAFAH1B3, POFUT1, PHB2, HYOU1, NXN, RAD50, KIF5B, RPL6, RFC2, RPL9, PCNA, FARSA, GNA11, CNBP, IPO9, NUF2, RPL10A, FXR2, KIFC1, SRSF2, MTHFD1L, ADAM9, CBX1, RNPS1, RALY, SF3B3, PITPNB, F3, SLC1A5, TP53, HSP90AA1, CYB5B, COPZ1, PGK1, SMC4, HINT2, VKORC1, DNAJB4, RAB32, MAPK1, DNM1L, NELFB, HSPH1, TAGLN2, RFC5, SRSF5, ELOC, ELOVL1, FAF2, HNRNPL, PSMC4, SYNCRIP, TMX1, CYB5A, PTRH2, SPAG9, YTHDF2, TKT, NAF1, CAPN2, PDCD6IP, TECR, BUB3, PPP1CA, EVPL, CCDC50, PML, HTRA2, PSMA3, KATNAL2, HSPA4L, TMOD3, METAP1, PSIP1, LGALS3BP, RPL19, ENO2, PAFAH1B2, NPM1, DLAT, PREB, KIF23, DCTN1, RPL35A, CLTC, TOMM22, ITGA5, BZW2, MSH2, TUBA4A, PKM, IDH3A, GIPC2, CAV1, ATOX1, ATP6V1F, OGT, TPD52, MCRIP1, KLC1, ALDH18A1, PSMA4, PCLAF, SRRT, CUL5, CLTA, THY1, PSMD8, SLC25A11, HTATSF1, P4HB, PPP1R8, DPM3, RAB5B, SRPRB, CYCS, SPC24, PLOD2, EZR, UGDH, NNMT, ALDH16A1, KCMF1, LRRC47, ATP1B1, RPRD1B, CNDP2, DLG1, CIAPIN1, EIF5B, KPNA2, H1-5, MYO9A, TTLL12, RPL7A, UNC45A, CSTF3, ZMPSTE24, SRSF4, LSM5, GDI2, EEA1, RAB8A, CPNE1, ATP5F1D, DIAPH1, BSG, GRWD1, RRM2, BLVRA, ATP5PF, STK24, PACSIN2, ERO1A, HMGN1, ABCC9, TCEA1, RPN2, NIFK, MAVS, THRAP3, FAM120A, SPTBN1, PCBP2, POLR1C, LSM2, ITGA3, STRAP, CAB39, USP5, PDHA1, PRKAR2A, CMPK1, ARHGAP17, UBA2, NMT1, OBSCN, ANP32B, RPL7, MAT2B, H2BC26, TPM2, RBM15, SMARCE1, FADD, RBM12, DDAH2, PYGB, PSMD13, PFAS, PFDN2, TSFM, PCYT2, NCAPG, NUP160, PSMB3, TMED2, RPL27, TBL2, IPO7, U2SURP, DNAJB1, PSMD12, ERGIC1, CD9, MAP2K2, DTD1, ACBD3, UQCRC1, AHSA1, SAFB, RFC3, SYNE2, PRPF19, PLPPR3, SIRPA, ATP2B1, COPG1, ATXN10, CAST, RTCB, CSE1L, MRTO4, PDCD5, CARHSP1, CSTB, DLD, API5, ENAH, RBBP7, CANX, MCM6, CHMP1A, TOLLIP, FAF1, LMAN1, TIMM44, COPS4, MRC2, RPE, HDGF, SDHA, SEC61A1, AKR1B1, TRIP13, COPS5, ATG3, HFE, HGH1, SNRPA1, PFKL, RANBP2, YARS1, TIAL1, HSPA1L, PPME1, TPM4, COX5B, SF3B5, OXCT1, PDHB, MCTS1, FUBP1, CAPG, MCM5, SRSF7, GLO1, CUL4B, CALR, TXN, NDUFS2, TPT1, CKAP4, PPIB, PSMC5, PODXL, SLC75A1, IPO5, HMGN2, RAB18, ARPC5, LNPEP, MYH10, ECHS1, DHFR, RPL13A, GTPBP4, GGCT, SSB, MUC19, DDOST, ATP5F1B, NUTF2, GSTO1, RAB2A, LMF2, RPS12, ESD, YWHAZ, TXNDC5, TEX10, LYAR, LASP1, EIF3J, RAB3B, ARL3, PLS3, ATP6V1B2, AP1M1, MCM3, MTCH2, MXRA7, HP1BP3, POLE4, SLC25A6, NIBAN2, XPO5, IPO4, PYCR1, UCHL1, MVP, C1QBP, TTN, KRT18, RBM8A, PES1, NOP2, YBX1, SCRIB, EBNA1BP2, GLS, EEF1A2, COMT, RMDN3, UCHL3, HCFC1, NUP85, BZW1, P4HA2, SRP14, STAT3, MTA2, DECR1, GOLPH3, MTAP, SRRM2, PLEC, PRDX3, FSCN1, ADAR, PRPSAP1, PSME1, VDAC3, ATP2B3, BTF3, ABCG5, TSG101, RPL7L1, CD151, RAC2, RBBP4, NARS1, CYRIB, HDGFL2, ME1, UQCRFS1, PVR, RTF1, ANP32A, CTBP2, RPL28, TUBGCP3, USP24, CDC42, DDB1, MYBBP1A, SFPQ, NSDHL, ARPC5L, FLNB, ATP1B3, EIF3E, RHEB, PSPC1, RPS4X, CSNK2B, EPN1, PSMC3, MYH9, PPP5C, RAP1GDS1, UBAP2L, ATP5PB, LARS1, KIF4A, NAP1L4, CYC1, PCMT1, DTYMK, ATP5F1A, H1-0, PSMD11, PLCB3, PLRG1, ALYREF, EEF2, LMNA, NCBP1, SEC23IP, PDE6A, VAMP7, HYPK, RPS27, GAPDH, SMNDC1, SKIC8, CPT1A, NDUFA13, SRI, RPL4, DNAJC8, SRSF6, RPS23, TCOF1, KPNA3, RUVBL2, COPS3, LSM3, EXOSC5, SDCBP, REC114, SRP19, COMMD9, GIPC1, SEC13, MSN, GNPDA1, SMARCC1, EIF3D, FKBP3, TXNDC17, SF3A1, OPTN, TUBA1B, TIA1, TUBAL3, ADH5, HSPD1, ITPA, DCPH1, UBE2K, GIT1, ADA, RSU1, DNAJB11, PALM2AKAP2, TM9SF2, CFDP1, MCM2, DHX9, POGLUT3, MEST, MARCKSL1, PSMD7, TAF15, ANXA4, USP9X, APOL2, DUSP3, SUPT16H, ATP6V1A, HM13, TK1, GBE1, MCAM, SKP1, MYDGF, EEF1G, FAM107B, TBCA, TJP1, DNAJC7, RANBP1, ILK, CHMP5, RPL24, PHB1, CIRBP, MAP2K3, LUC7L2, RACK1, WTAP, TNS3, SURF4, SLIRP, CPNE3, RAN, PSMC6, EIF4G1, LDLR, CAD, SUGT1, IRGQ, YWHAG, MTDH, EIF6, SPTLC2, TUBB, ACTR2, PRDX1, DDX20, DDX17, EIF4B, CTBP1, NONO, RUVBL1, TRMT1, COX4I1, ARF5, VCL, FLOT1, MYG1, ETF1, RAD23B, PSMD4, GLG1, NANS, GSTP1, PRPF8, GET3, EMD, RPL23A, OLA1, NCAPD2, ATG7, HUWE1, PSMD3, POLR2E, TPI1, GNB1, NAA50, MTHFD2, RPS10, HAT1, VPS35, CKB, TJP2, DRAP1, TUBB8, SEC23B, PRKRA, PFKP, NAE1, HSD17B12, ZNF608, UBE2M, HNRNPUL1, SUB1, PPP6C, FTSJ3, WASHC4, ENG, IPO11, WASF2, ACIN1, TCP1, EDF1, PGRMC2, HEXB, DFFA, ALCAM, ESYT1, ATIC, RALA, SLC16A1, HMGB1, ITGB1, GSDMD, HMGCS1, CACYBP, RDH11, RHOBTB3, RANGAP1, GIGYF2, EIF3L, ATP6V1E1, MYL9, ANXA7, GOLGA2, COPB2, VPS4B, CDC37, NOLC1, FKBP1A, HNRNPH3, GNG12, VTA1, SLC25A24, PBRM1, HEBP1, PPA2, OTUB1, RPS19, TRIR, DNAJC9, HOOK3, PSMA6, PPP2CA, EIF2A, VAPA, UGGT1, CALU, NAT10, ABCE1, NASP, EIF4H, GEMIN4, MYH14, S100A13, CLUH, MT-CO2, MAP1B, HSD17B10, DUT, WARS1, RPL36, NAP1L1, EHD2, PSMB4, TPM3, FKBP8, RAB14, PUM3, TBCE, ANXA6, AXL, TRAPPC5, TPD52L2, FXR1, PSME3, USO1, HMGB3, GOT2, RPN1, PSMG1, RPL31, PPIH, GPS1, DDX42, BIN1, VASP, MCM7, AIMP2, RPL32, RPS21, TUBA1C, UBE2O, NEDD4, ACTN1, PSMB8, BCLAF1, XPNPEP1, ZNF207, EIF3M, LDHA, NPTN, RPL5, SEC11A, DRG1, SNRNP200, FAM50A, PSME2, IMPDH2, DDX6, MAT2A, NUDT5, FABP5, LIMS1, EIF2S2, STIP1, NCEH1, CAPZB, TXNDC12, NPEPPS, SMC1A, CWC15, TIMM50, GTF3C4, PSMC2, H4C1, TOR1AIP1, SSR3, TXLNA, EEF1B2, RPLP1, BLVRB, FARSB, DDX27, PFDN5, WDR12, RPL35, BBC3, TRMT112, IGF2BP3, PDCD6, TMEM205, HADHA, AHCY, NAA10, PYGL, SAMHD1, UACA, TMSB10, CKAP5, ADSS2, ARHGAP1, RPL18A, TRIP10, STMN2, GTF2I, SAR1A, DYNC1I2, DYNC1H1, CFL2, COX6B1, ERP44, KTN1, ZYX, RANBP6, MYL6, ACTG1, OGA, DAD1, IQGAP3, CIP2A, ATP5IF1, SEC23A, SSRP1, CORO1C, DDX23, CIAO2B, DYNC1LI2, PRPF6, DPP3, NPC1, NDUFAB1, MRI1, ATAD3A, FDPS, HACD3, EIF3F, NUDCD2, TNPO3, EIF3G, TRIM23, MID1, VBP1, GGA1, EPHA2, RPL15, RTRAF, RPLP2, MAP2K1, ITGAE, NAGK, IARS1, SH3GLB1, MRE11, LZIC, NHP2, FUBP3, BOLA2, TMED10, AKAP8, DSTN, CORO1B, H3C15, ENOPH1, PRKCSH, RPA2, SNRPA, TALDO1, IDH1, CAPN1, RAD23A, NHLRC2, PARVA, PRMT5, UQCRC2, APRT, ERLIN2, RPL38, NME1, SCARB2, SEC31A, RPS5, CLIC4, RBM25, NDRG1, HNRNPU, RBM7, PPP6R3, BOP1, LOXL2, ACTB, CTNND1, ADRM1, MRPL1, MAPRE1, ANP32E, HNRNPA0, DDX3X, DAP3, PSAT1, ISOC2, INTS3, TRIM25, PRDX4, ARL1, SNX5, LSM8, TCERG1, LIMA1, RPL8, GTF2F1, TSLIG3A, RTF2, SHMT1, HNRNPAB, DCBLD2, STAM, NHERF1, PUF60, ZW10, EIF3K, CPSF6, NUP205, EEF1D, SF3A2, NRP1, TARDBP, NDUFA10, CCT3, SF3B4, PHGDH, ETHE1, CSRP1, CS, CNPY2, RRP9, ACLY, SLC16A3, CUL4A, EIF4A3, SND1, STK39, RPS2, YWHAE, HMGA1, SCOC, AP1G1, GSK3B, HDAC2, FERMT2, PRRC2C, NSF, UBQLN2, RRM1, EPB41L2, STX7, UBXN1, CLIC1, RSL1D1, PSMB2, CBX3, NQO1, ACADVL, CD44, NOP58, SPARC, ELAVL1, HNRNPR, MRPL40, ZFP36L1, P3H1, LETM1, GRB2, DDX21, BCAT2, RRP1, SYF2, SEC24C, CTSD, UCK2, PGM1, CAPZA2, CLTCL1, PNP, ATP2A2, DPYSL5, ERAP1, SF3B2, RBM39, NPLOC4, CD99, DDX39A, DOHH, LSM1, IFI16, PELP1, IWS1, EIF3I, LAP3, CDV3, PTMS, S100A10, RPL23, LACTB, NSFL1C, CAP1, RPS15A, ACTR1A, IL21, HARS1, AP1B1, M6PR, EIF4E, UQCRB, FHL2, AIFM1, ACO1, TNPO1, RPS28, TUBB6, TWF2, CTNNA1, EXOSC8, TRA2B, FLII, CYP51A1, ATP6V1C1, HNRNPD, BID, ELOB, SSR4, PCLO, NAA15, ATL3, TAGLN, KIF26B, GAA, AP2A1, SERBP1, SLC38A2, DEK, RABEP1, GCN1, ACO2, GSTK1, PALLD, DCTN2, ECH1, SFXN1, DES, CD81, GLRX, CNP, TOMM70, SH3BGRL3, CRK, FTO, UQCC2, CBFB, SMC3, UBR4, MRPL12, NME2, EFTUD2, TUFM, GORASP2, ATP6V1H, CCT5, LAMP1, HMGB2, GSPT1, PCYOX1, AHNAK, SRSF1, ANXA5, OAT, ILF3, FKBP4, PSMA1, RBX1, NDUFS6, DLST, CBR1, ATP5ME, MTHFD1, THOP1, RAB10, CDC5L, MRPL44, GRHPR, ATP5PD, AHNAK2, GNAI2, SUN2, ACADM, OSBP, FLNC, PEX14, MINDY3, FAM114A1, CPSF7, EIF4A1, PPA1, TUBB2B, SMU1, PPP4C, CDH2, U2AF2, REXO2, FDFT1, NUP93, EPRS1, RPS11, NDUFS3, KHDRBS1, TMED9, DHX15, DBN1, NUP133, BUD31, S100A6, SNX2, XPOT, MYO1H, CHMP7, SGTA, NAXE, FLNA, RFC4, SRM, PPP2R1B, ACTL7B, SLC3A2, EIF3A, PRDX5, RELA, MRPL11, VPS29, NDUFA5, CRIP2, RDX, TMPO, DHCR24, SOD2, RPS16, SNX6, FHL1, DENR, NSUN2, EPS15L1, PTGES2, SEC24A, PPP2R1A, PRNP, SARNP, RPL21, TOP2A, AP2A2, HNRNPM, NUDC, RPL29, ZNF185, SLC39A14, DNAJA1, GOT1, ARHGEF2, ERBIN, MRPS22, BANF1, MRPL10, HADHB, SRSF10, MMP12, RHOG, EFHD2, CAPRIN1, RFC1, EIF2S1, RBM3, GALNT2, UBA52, RPL11, ACAD9, CD2AP, SRSF3, SPART, SLC25A5, GSR, ANLN, PARP1, CCT2, ALDH7A1, PPIF, TAX1BP3, NPC2, GALK1, SUMO1, ITGAV, RPL30, CDK1, COPG2, SERPINH1, PTPN23, PAM16, SNX12, UBE2L6, NUP62, NUP50, NDUFS1, PA2G4, RPS3A, ECE1, GART, AGK, DDX46, NACA, PNN, MYO1B, DAZAP1, EXOC1, GCLM, CERS2, CUL3, MYOF, PEPD, H1-10, COPS8, SERPINB6, LONP1, RAB21, TBC1D23, CYB5R3, PPIA, ANXA1, COL6A5, SPCS2, PDLIM4, STT3A, KARS1, LGALS3, LAMP2, TPM1, NUCB1, NUP188, XPO1, RPS17, YBX3, GFY, CAPNS1, NPM3, BASP1, STAU1, TSN, GFPT1, STAT1, ACOT9, AK3, BAG6, ASPH, SRSF9, UAP1, DCTPP1, CAVIN1, AGFG1, CHORDC1, TUBB2A, IMMT, ATXN2L, SUMO2, SHMT2, GPX1, MDH1, DCTN3, TWF1, GLOD4, LIG1, NT5C2, NAPRT, PAFAH1B1, NIBAN1, RARS1, PNO1, NUP54, TLN1, CCT6A, EWSR1, RNH1, CHERP, COPS6, SCFD1, MSH6, RPL14, FASN, TMEM97, RRP12, HNRNPK, FBL, PSME3IP1, ECI1, H1-4, B2M, PTGES3, RPS13, MANF, MT1F, COPE, KIAA0825, UGP2, SNRNP70, RRBP1, TMED5, NCAPD3, EPS8L2, CDKN2A, PSMD6, ARPC1B, HEATR1, CTNNB1, SUCLG2, GIMAP2, STXBP3, MDH2, AP2B1, KPNA6, SNRPE, SBDS, PRPF31, PSMD14, TACO1, GANAB, SEL1L, RPS27L, PSMD2, CLTB, OGDH, COPS7B, FH, RPL22, TIMM13, DPYSL2, CCDC47, RRAS, MATR3, SNRPC, MARCKS, S100A16, HINT1, RRS1, HMOX2, NUDCD1, ETFB, PPP1R12A, TTC21B, HEBP2, STOM, PGD, UBA3, MBOAT7, STT3B, RCN1, UBE2L3, FRYL, GAR1, GNL3, PSMB5, AGPS, LRRC59, LTA4H, LRPPRC, SOAT1, PSMB6, TMEM109, UCHL5, XRN2, RNPEP, RBM42, PLIN3, OSTC, CUTA, DYNC1LI1, LGALS1, VRK1, IGF2BP2, LBR, NUDT2, RCN2, CCDC124, SNW1, VPS26A, COPA, CLINT1, DDX3Y, CHCHD3, TUBB4B, EPPK1, EMG1, RPS25, TRAP1, GPR162, NXF1, EMC1, RER1, FKBP5, CPOX, PSAP, PABPN1, RPS7, VIM, NDUFA2, AP3B1, C19orf33, JPT1, THEM6, AASDHPPT, CCT4, ETFA, SMC2, TTC1, LRRFIP1, CAPZA1, PCNP, NCAPH, REEP5, VARS1, CTSA, CHD4, SMARCC2, SPR, PDLIM7, PAICS, GNAS, PITPNA, SLC25A3, HGS, NUMA1, MTPN, POLR2I, PLOD1, SCRN1, PDLIM1, SLC25A1, SF3A3, PFN2, PRDX2, SQSTM1, ADSL, MYO1C, TRAM1, ME2, UBA1, SFN, HSPE1, PGAM1, NDUFV1, ALDH9A1, PFKM, VAPB, HDLBP, PEA15, SCCPDH, TRMT6, PTPA, AP2M1, LMAN2, APEX1, HSP90B1, MESD, ACAT2, TOM1, PSMA5, FLOT2, ADK, PIN1, RFTN1, SMS, EIF4G2, PFN1, CFL1, TXNL1, PSMA2, EHD4, EIF2B2, CCAR2, CETN2, SLC7A5, ILF2, UGCG, CEBPZ, KPNB1, RAB5C, LMNB2, COTL1, APMAP, RRAS2, BAX, SLC25A13, COX5A, ATP6V0D1, PSMC1, OXSR1, ATP5PO, PPP1R14B, PPIC, DDX56, SEC61B, PSMA7, AKR1A1, COPB1, AIMP1, GYS1, AK2, TNFAIP8, MAP7D1, DNM2, RPS15, SNX8, ABCF1, CHMP4B, SART1, STX12, PPP1R7, PSMD1, ARF4, PDIA3, HNRNPF, P4HA1, HNRNPH1, SNRPB2, TSNAX, TGFBI, OGFR, EDC4, EIF3B, DDX47, VCP, IGF2R, SPATS2L, CCT8, HPCAL1, INF2, PRPF4, NDUFB10, ATP5MK, LARP4B, HNRNPA3, RPS8, ACTN4, VDAC2, SAE1, FNTA, HPRT1, PRDX6, G6PD, CTPS1, PGRMC1, NUCKS1, COPS2, YWHAH, ARL6IP5, ACOT7, H3-3A, TMSB4X, ACSL4, HNRNPA2B1, UBQLN1, RAD21, AK1, HSPA8, CKAP2, PIGS, UFD1, C19orf12, EIF5, NUDT21, SNRPD2, AIP, RPL37A, PRRC1, SSBP1, PRPF40A, PABPC1, PTMA, LARP4, RHOA, H1-2, ATP5F1C, TMEM200B, ARHGDIA, ARPC3, SRP9, IER3IP1, SERPINB2, RECQL, NOP56, MOGS, DNMT1, STOML2, LYPLA1, PFDN4, LYPLA2, UBL5, DST, MCM4, HSPA4, LMNB1, CBX5, AARS1, RAB1B, RPS3, SLC2A1, CHLSN, MIF, PTBP1, TOMM20, EGFR, TRIM28, RPS6, ABRACL, RAB12, CNOT9, XRCC6, IDH2, TRIP6, AQR, PRKDC, LAMB1, CNN2, PREP, TARS1, RAB11FIP3, GLRX3, CRKL, VDAC1, PSMB1, PDIA4, PPM1F, DARS1, KIF3C, RTN4, LAMTOR5, NGDN, PAK2, DDX39B, TM9SF4, PSMD5, RPA1, SF3B6, PPM1G, HSPBP1, NUP155, TTC14, UBE2C, ACSL3, PARK7, CDK2AP1, RIC8A, PAWR, PMPCA, CCT7, RPL34, GPI, MAGOHB, DBNL, AKAP12, WDHD1, SF3B1, FUS, CTSB, ARCN1, DBI, PPP1CC, SNX3, UTRN, DNAJB6, FIS1, MAN2A1, GTF2F2, THUMPD1, PIGU, HLA-B, SRP54, HNRNPDL, KPNA1, RAB1A, IKBIP, LDHB
Column: pone.0273034.s001.xlsx-S1_Table-Unnamed_2
Caption: of the replicates, and volcano graphs showed significant proteins with good repeatability (Fig 3B, **S1 Table**)  Protein identified in two or more independent experiments.(XLSX)  Click here for additional data file

Paper: PMC10089310 (part 2 of 2)
